Gene lists read by software from the paper's tables and supplementary files (Rummagene). Names were converted to human gene symbols, whatever the organism studied; row order is not kept.

Genes (18): IL3, CALCA, IL4, IL6, IL5, CCL2, IL9, CCL5, IL13, LIF, IL10, CXCL10, IL7, CXCL9, VEGFA, IL15, IL17A, IL2
Column: cancers-15-01670.nxml--Protein
Caption: Luminex chips for 33 inflammatory responses to stress-associated proteins were utilized as published [23,24] (**Table 1**)  Protein expression analyzed by Luminex assayTGF-βTNF-αIL-1αIL-1βIL-2IL-3IL-4IL-5IL-6IL-7IL-9IL-10IL-12 (p40)IL-12 (p70)IL-13IL-15IL-17IP-10KCLIFLIXMCP-1M-CSFMIGMIP-1αMIP-1βMIP-2RANTESVEGFEotaxinGM-CSFG-CSFIFN-γ

Paper: PMC10046795
